Paper: PMC12641364
Gene lists read by software from the paper's tables and supplementary files (Rummagene). Names were converted to human gene symbols, whatever the organism studied; row order is not kept.

Column: SMTD-9-e01399.nxml-Table_1-Target_receptor
Genes (10): CD5 CD38 CD2 CD44 CD27 CD7 CD19 CD4 PTPRC CD22
